Paper: PMC12235828
Source: Rummagene, which extracts columns of genes from supplementary tables. Genes are given as human symbols even where the study used another organism, and not in the table's order.

Column: 13567_2025_1570_MOESM1_ESM.xlsx-Additional_file_1-Unnamed_1
Genes (263): ACAN ACTN1 ADIPOQ AGT AHSG ALAD ALB ALDOC ALPL ALPP AMBP AMH AMY1A AMY2A ANG ANGPTL3 ANPEP APOA1 APOA4 APOB APOC3 APOH APP ATRN B2M BCHE BST1 BTD C1QA C1QB C1QC C1QTNF3 C1R C1S C3 C4A C5 C6 C7 C8A C8B C8G CA2 CADM1 CCL26 CD109 CD44 CD55 CDH1 CDH11 CDH17 CDH2 CDH5 CERT1 CETP CFD CFH CFI CHGA CHST3 CKB CKM CLEC3B CNTN1 COL10A1 COL12A1 COL1A1 COL1A2 COL2A1 COL5A1 COL6A1 COL6A2 COL6A3 COL9A1 COMP CP CPB2 CPN1 CPN2 CSF1R CST3 CTBS CTSA CTSB CYTL1 DAG1 DKK3 DNAJB11 DSG2 EFEMP1 ENO1 ENO3 ENPP2 ENPP3 EXTL2 F10 F12 F13A1 F13B F2 F5 F7 F8 F9 FABP4 FAP FBLN1 FBLN5 FETUB FGA FGB FGG FGL1 FMOD FN1 FSTL1 GAPDH GC GGH GLB1 GOT1 GPI GPIHBP1 GPLD1 GPX1 GPX3 GSN HABP2 HAPLN1 HBB HBE1 HEPH HPS5 HRG HSPA5 HSPA8 HSPG2 ICOSLG IGFBP2 IGFBP7 IL1RAP ITGB1 ITGBL1 ITIH2 ITIH3 JCHAIN KLKB1 KNG1 KRT13 KRT7 KRT8 LAMB1 LBP LCAT LCMT2 LCP1 LDHA LDHB LRG1 LRP1 LTA4H LUM LY86 LYZ MAN1A1 MAN2B2 MASP1 MASP2 MATN3 MBL2 MCAM MDH1 MEGF10 MEP1A MGAM MGAT5 MINPP1 MMP2 MRC2 MST1 MSTN MXRA8 MYOC MYT1 NCAM1 NEO1 NID1 NID2 NOTCH1 NOTCH2 NRP1 OGN OIT3 OLFM4 OLFML3 PDGFRB PEPD PGAM1 PGLYRP2 PI16 PIGR PKM PLA2R1 PLG PLTP PLXNB2 PMEL POSTN PPIA PPIC PRDX1 PROC PROS1 PROZ PSAP PSME4 PTGDS PTPRF PTPRG PTPRK PTX3 RARRES2 RBP4 RNF216 SDK2 SERPINA10 SERPINC1 SERPIND1 SERPINF1 SERPINF2 SIGLEC1 SOD3 SPARC SPINK5 SPINT1 SPP1 SPP2 ST8SIA4 STAB1 TF TFRC TGFBI TGFBR2 TGFBR3 THBS2 TIMP2 TNC TNN TPI1 TTR TXN UGDH UGP2 VASN VCAM1 VMO1 VNN1 VTN VWF WDFY3 XPNPEP2 YWHAQ YWHAZ
